Gene lists read by software from the paper's tables and supplementary files (Rummagene). Names were converted to human gene symbols, whatever the organism studied; row order is not kept.

Genes (110): ABAT ABCC1 ACACA ACHE ADH1B ADRA1A ADRA2C AHR AHSA1 AKR1B1 AKR1C1 AKR1C3 ALOX5 APOB AR BCL2 BIRC5 CASP3 CASP8 CASP9 CAV1 CCNB1 CCND1 CD163 CHEK1 CHEK2 CHRM1 CHRM2 CHRM3 CHRM4 CHRM5 CHRNA2 COL3A1 CRP CTSD CYP1A1 CYP1B1 CYP3A4 DCAF5 DIO1 DUOX2 EGFR EIF6 ELK1 EPHB2 ERBB2 ERBB3 ESR1 ESR2 F7 FASN FOS GABRA1 GRIA2 GSK3B GSTM1 GSTM2 GSTP1 HIF1A HK2 HSF1 HSPB1 HTR3A ICAM1 IGF2 IGFBP3 IKBKB IL6 IRF1 LDLR MAPK8 MGAM MTTP MYC NCOA1 NCOA2 NFE2L2 NFKBIA NOS3 NPEPPS NQO1 NR1I3 NR3C2 OLR1 PARP1 PGR PLAU PON1 POR PPARG PRKCA PRSS1 PSMD3 PTGER3 PTGS1 RAF1 RASA1 RASSF1 RB1 RELA RUNX1T1 RUNX2 RXRB SELE SLC2A4 SREBF1 TIMP1 TP63 VCAM1 VEGFA
Column: IANN_A_2200258_SM6144.doc-0-Gene
Caption: Supplemental Material  Click here for additional data file

Genes (7): CASP3 EGFR ESR1 IL6 MAPK8 MYC VEGFA
Column: IANN_A_2200258_SM6139.doc-0-Gene
Caption: Supplemental Material  Click here for additional data file

Paper: PMC10281479
